Paper: PMC11823195 (part 3 of 3)
Gene lists read by software from the paper's tables and supplementary files (Rummagene). Names were converted to human gene symbols, whatever the organism studied; row order is not kept.

Column: 40478_2025_1946_MOESM7_ESM.xlsx-Gene_Targets-target_symbol; 40478_2025_1946_MOESM7_ESM.xlsx-Gene_Targets-target_ensembl
Genes (194): ACTG1, ACVR1, ADAM10, ADSL, AGO2, AKT1, ANKRD46, AP1AR, AP1G1, ARCN1, ARL5A, AZI2, BAG2, BAX, BAZ2A, BBC3, BCL2, BRWD1, CALM2, CAPNS1, CCN2, CCND1, CCNE2, CDC25A, CDC50A, CDK4, CHD8, CHEK1, CLCN3, CLNS1A, CNOT2, CNOT9, COPS7B, CTDSPL, CTTNBP2NL, DCP2, DDX17, DDX6, DHCR24, DHX36, DLC1, DLG5, DMXL2, DPH6, EDEM3, EI24, EIF2AK2, ELMO1, ENAH, EPDR1, EPHA4, ETS1, FAT3, FBXO46, FGFR3, FKBP5, FNDC3B, FOXK1, FZD5, FZD8, GABBR1, GALNT11, GXYLT1, GYG1, H4C3, HDAC4, HIPK2, HNRNPL, HOXA1, HPGD, HSD17B12, HYCC2, IGF1, IGF1R, IL6, IRF8, JADE2, KANSL1, KDM5B, KIF3A, KLC1, KRAS, L2HGDH, LCOR, LNPEP, LPGAT1, LRRC8B, LYSMD3, MARK2, MAX, MBNL1, MCM4, MCOLN2, MDM2, METTL3, MICB, MTMR3, MTOR, MYLIP, NCKAP1, NFIA, NFIB, NOLC1, NOTCH2, NOX4, NR1D2, NR3C1, NUCKS1, NUFIP2, OXR1, PAICS, PANK3, PAPOLA, PARD3, PAX6, PCNP, PIKFYVE, PLEC, PMAIP1, PPP1CC, PPP2CB, PSIP1, PSME3, PTGR3, PTPRJ, RAB2A, RABGGTA, RAC1, RAPGEF6, RASGRF1, RAVER2, RBM39, RCBTB1, REL, RHEBL1, RIC1, RIF1, RIT1, RNF138, RNF144B, RPS2, RPTOR, RRN3, SAAL1, SCAF11, SCAMP1, SERPINE1, SH3PXD2A, SHC1, SLC43A3, SMAD4, SMARCA5, SMC3, SRF, SSR1, SSTR2, SYPL1, TADA2A, TAF7, TAPBP, TBC1D31, TMEM87A, TNFRSF10A, TNRC6B, TOP2B, TRIB2, TRIO, TSPYL2, UBB, UBL3, UHMK1, USP1, USP22, VGLL4, VLDLR, WEE1, WIPI2, XIAP, YRDC, YTHDF1, YTHDF3, YWHAB, YWHAH, YWHAZ, ZC3HAV1L, ZDBF2, ZDHHC18, ZFP36, ZKSCAN1, ZMPSTE24, ZMYND11, ZNF483, ZNF644, ZNF680
